Paper: PMC3655687
Gene lists read by software from the paper's tables and supplementary files (Rummagene). Names were converted to human gene symbols, whatever the organism studied; row order is not kept.

Column: TSWJ2013-632030.nxml--Name
Caption: are overall included in the 27 genes. It implies that these 21 genes (see **Table 1**)  21 important genes selected by lasso regression modelRPS21MYCAARSPHB2SIT1HLA-DQA1HLA-DPA1HLA-DRB1CD22ST6GAL1FCRL3LRMPIGKCPTPN6MGLLIFI30TXNIPIL23AHSPA1A
Genes (18): AARS1 CD22 FCRL3 HLA-DPA1 HLA-DQA1 HLA-DRB1 HSPA1A IFI30 IL23A IRAG2 MGLL MYC PHB2 PTPN6 RPS21 SIT1 ST6GAL1 TXNIP
